Paper: PMC11241421
Gene lists read by software from the paper's tables and supplementary files (Rummagene). Names were converted to human gene symbols, whatever the organism studied; row order is not kept.

Column: ijms-25-07236.nxml-Table_3-Gene
Genes (12): DCT, MITF, SOX10, TYRP1, TYR, BCL2, GAPDH, BIRC2, BAX, CASP3, BIRC3, PAX3
